Paper: PMC8759132
Source: Rummagene, which extracts columns of genes from supplementary tables. Genes are given as human symbols even where the study used another organism, and not in the table's order.

Column: advancesADV2021004528-suppl2.xlsx-Table_S7-Unnamed_7
Caption: Click here for additional data file
Genes (104): CREBBP, H1-2, BAZ2A, ITPKB, STAT3, CCND3, PIM1, CDKN1B, BTG1, TBL1XR1, NRAS, ZNF217, PAX5, NOTCH2, CIITA, MAP2K1, KLF2, DDX3X, ID3, P2RY8, CXCR4, FOXO1, SF3B1, NFKBIA, ATM, SETD2, MS4A1, NXF1, XPO1, PTPN1, MED12, CD70, BCOR, CARD11, CD36, RRAGC, IRAK1, BTG2, BCL6, CCND2, BCL2, CD79B, BCL7A, SIN3A, TRAF3, PIK3CA, RPS15, MEF2B, TP53, SOCS1, AMOTL1, NFKBIE, FBXO11, TNFAIP3, IRF8, PTPRD, MAP3K14, BTK, POT1, IKBKB, SAMHD1, TNFRSF14, KLHL6, FGFR2, MGA, MYC, BIRC3, CHD2, B2M, H3C2, CHEK2, IGLL5, ARID1A, CSMD3, ATRX, TET2, EGR2, ZMYM3, EP300, SPEN, SGK1, TCF3, DTX1, CD58, PRDM1, PLCG2, IKZF3, GNA13, KMT2D, NOTCH1, TRAF2, TRRAP, IRF4, EZH2, MYD88, ASXL1, PCBP1, ZNF292, NSD2, STAT6, KRAS, FBXW7, H1-4, BRAF

Column: advancesADV2021004528-suppl2.xlsx-Table_S8-Unnamed_7
Caption: Click here for additional data file
Genes (23): CD83, BACH2, BCL6, SGK1, NCOA3, MYC, DMD, MS4A1, TCL1A, PIM1, IGLL5, UBE2J1, H2AC6, DTX1, ST6GAL1, BCL2, ETS1, IRAG2, SOCS1, POU2AF1, PAX5, CD74, SPRED2

Column: advancesADV2021004528-suppl2.xlsx-Table_S12-Unnamed_5
Caption: Click here for additional data file
Genes (95): POU2AF1, TCL1A, ID3, TET2, ST6GAL1, KRAS, CIITA, ZNF217, NCOA3, MEF2B, BAZ2A, IRF4, BCOR, IKZF3, RRAGC, IGLL5, MGA, KMT2D, CD58, PRDM1, STAT6, DDX3X, CD83, FOXO1, FBXO11, PAX5, ATRX, MS4A1, ZNF292, KLF2, NRAS, CSMD3, TCF3, FBXW7, POT1, TNFAIP3, STAT3, H1-4, UBE2J1, NOTCH2, KLHL6, EGR2, IRF8, CHEK2, CD79B, H2AC6, BTG1, CD74, B2M, MYC, EP300, XPO1, PLCG2, BCL2, TBL1XR1, CCND2, IKBKB, SGK1, TRAF2, ZMYM3, SF3B1, ARID1A, NXF1, PTPRD, BCL6, CD36, MED12, SPEN, ITPKB, NSD2, MYD88, BACH2, ATM, SOCS1, BIRC3, CREBBP, CARD11, H1-2, CDKN1B, NOTCH1, ASXL1, PIK3CA, BRAF, CD70, DTX1, EZH2, TP53, ETS1, MAP3K14, TNFRSF14, FGFR2, GNA13, CHD2, SETD2, PIM1
